Paper: PMC11642067
Source: Rummagene, which extracts columns of genes from supplementary tables. Genes are given as human symbols even where the study used another organism, and not in the table's order.

Column: jcm-13-07390.nxml-Table_1-Proteins
Genes (9): APOA1, ATP1A4, BAX, BCL2, CABYR, HSPA2, SEMG1, SEMG2, SOD1
